Paper: PMC7879516
Gene lists read by software from the paper's tables and supplementary files (Rummagene). Names were converted to human gene symbols, whatever the organism studied; row order is not kept.

Column: 12958_2021_Article_701.nxml--Gene_symbol
Caption: sequences for the detection of miRNA-4497 and its potential targets are shown in Table **1**  Primers used for RT-PCR validationmiRNA-4497U6GAPDHAGBL4ESPNHTTISOC2NRXN2RCC2TAF6LWASF2C20orf160SP1BMP8ACXCR5
Genes (13): AGBL4, BMP8A, CCM2L, CXCR5, ESPN, GAPDH, HTT, ISOC2, NRXN2, RCC2, SP1, TAF6L, WASF2
